Gene lists read by software from the paper's tables and supplementary files (Rummagene). Names were converted to human gene symbols, whatever the organism studied; row order is not kept.

Genes (8): ABCB1, ABCC3, ABCC4, ABCC5, ABCG2, CYP3A4, CYP3A5, SLCO1B1
Column: DataSheet1.docx-1-Gene; DataSheet1.docx-4-Gene; DataSheet1.docx-5-Gene; DataSheet1.docx-6-Gene
Caption: Click here for additional data file

Paper: PMC10010391
